Paper: PMC7474869
Source: Rummagene, which extracts columns of genes from supplementary tables. Genes are given as human symbols even where the study used another organism, and not in the table's order.

Column: mmc2.xlsx-Olink_meanSD-Supplementary_Table_2_related_to_Figure_4
Caption: threshold of detection, resulting in 125 plasma proteins used for PCA (Figure 4 A; **Table S2**)  Table S2. Plasma Protein Levels in Healthy Children SARS-CoV-2 Infected with Mild Infection, Children with MIS-C, and Kawasaki Disease, Related to Figure 4Median NPX value (Standard Deviation)
Genes (125): SIRT2, ITGA6, DNER, DCTN1, IL10RB, LILRB4, BACH1, CXCL6, AXIN1, CD5, TNFSF14, TRIM21, HGF, SLAMF1, CSF1, CCL3, CDSN, CD8A, TNFSF12, CCL4, ITM2A, HCLS1, CD83, NTF4, EIF5A, CXCL10, CX3CL1, CCL23, TNF, CXADR, CXCL9, IL20RA, HEXIM1, NTF3, CNTNAP2, CST5, CLEC4C, CCL28, KLRD1, PTH1R, AREG, IL12B, LAMP3, S100A12, TREM1, CDCP1, CLEC7A, TNFRSF11B, IFNG, IL5, KRT19, KITLG, TNFRSF9, CD274, FCRL6, MILR1, ITGA11, IFNLR1, CCL25, LIFR, TGFA, CCL8, NCR1, MASP1, LAG3, PADI2, IRAK1, PRDX3, CD6, EDAR, HSD11B1, IL17C, LY75, CXCL8, IL18, DPP10, IL10RA, OSM, DCBLD2, JUN, CCL20, HNMT, TNFSF11, CD244, CXCL5, IL17A, PSIP1, PRDX5, GLB1, CD28, CD40, SPRY2, MMP10, ITGB6, ADA, EIF4G1, TNFSF10, CXCL1, PRDX1, CCL2, CLEC4G, FAM3B, CCL13, VEGFA, FGF19, STAMBP, SH2D1A, CXCL11, CCL11, STC1, BTN3A2, CLEC4D, BIRC2, SIT1, IL7, CKAP4, CCL19, DFFA, ZBTB16, CLEC4A, LTA, IL6, PIK3AP1, PPP1R9B, SRPK2

Column: mmc1.xlsx-Olink_meanSD-Table_S1_related_to_Figure_2
Caption: detection, we performed principal component analysis (PCA) including 120 unique proteins (Figure 2 A; **Table S1**)  Table S1. Plasma Protein Levels in Adults and Children COVID-19 Infection, MIS-C, and Kawasaki Disease, Related to Figure 2Median NPX value (Standard Deviation)
Genes (112): TNFSF14, IL6, PRDX1, CLEC7A, LTA, ITGB6, DNER, HCLS1, DCTN1, CCL19, OSM, BACH1, FCRL6, DFFA, LAMP3, LAG3, TNF, CXCL10, NTF4, MILR1, LILRB4, CCL2, CD6, PSIP1, CLEC4D, TNFRSF11B, CXCL6, S100A12, PIK3AP1, KRT19, CXADR, CD244, SPRY2, DCBLD2, CSF1, FGF19, TNFSF11, CD274, NCR1, CXCL5, CCL3, HSD11B1, CXCL8, CLEC4G, HNMT, CKAP4, IL12B, CLEC4C, AREG, ADA, GLB1, SIT1, IL18, PRDX3, FAM3B, TGFA, CCL8, MASP1, TRIM21, CCL13, CD28, AXIN1, PTH1R, TREM1, IL10RB, CCL25, CLEC4A, TNFSF10, KLRD1, IL17A, CX3CL1, IL17C, CD8A, HGF, NTF3, CST5, CXCL11, CDCP1, STAMBP, CXCL1, IL7, SRPK2, IL10RA, LY75, MMP10, TNFRSF9, CD40, CCL20, EDAR, CCL28, CD5, CXCL9, HEXIM1, TNFSF12, IFNG, CD83, ITGA11, DPP10, ITM2A, IRAK1, LIFR, BTN3A2, ZBTB16, SH2D1A, CCL11, KITLG, CCL4, SLAMF1, STC1, VEGFA, PRDX5, CCL23
